Paper: PMC6511471
Source: Rummagene, which extracts columns of genes from supplementary tables. Genes are given as human symbols even where the study used another organism, and not in the table's order.

Column: v1.xml-Table_1-Gene
Genes (9): HSD11B1 AVP CRHR1 NR3C2 TBP CYP11B1 MC2R POMC CRHR2

Column: v1.xml-Table_2-Gene
Genes (6): POMC NR3C2 MC2R CRHR1 HSD11B1 CYP11B1
